Source: Rummagene, which extracts columns of genes from supplementary tables. Genes are given as human symbols even where the study used another organism, and not in the table's order.

Genes (6): LDB1 C4A C5 C3 C2 C7
Column: neu.2022.0181.nxml--Unnamed_2
Caption: in the acute stage and 361 (301–375) days after injury in the chronic stage (**Table 1**)  Characteristics at the Acute and Chronic Stage According to the International Standards for Neurological Classification of Spinal Cord InjuryAcute MLC3C4C6C2C1C5C7C8

Genes (6): C7 C6 C3 C5 C2 C4A
Column: neu.2022.0181.nxml--Investigated_side_of_the_body; neu.2022.0181.nxml--Unnamed_9

Genes (5): C3 C7 C4A C5 C2
Column: Supp_TableS4.docx-0-Unnamed_2
Caption: motor complete individuals (AIS A/B) = 71.4%; motor incomplete individuals (AIS C/D) = 67.4% (**Supplementary Table S4**)  Supplemental data

Genes (7): C5 C3 C6 C2 C7 THPO C4A
Column: Supp_TableS4.docx-0-Investigated_side_of_the_Body; Supp_TableS4.docx-0-Contralateral_side_of_the_body
Caption: motor complete individuals (AIS A/B) = 71.4%; motor incomplete individuals (AIS C/D) = 67.4% (**Supplementary Table S4**)  Supplemental data

Paper: PMC10162119
